Paper: PMC11607895 (part 2 of 3)
Source: Rummagene, which extracts columns of genes from supplementary tables. Genes are given as human symbols even where the study used another organism, and not in the table's order.

Column: 12863_2024_1284_MOESM8_ESM.xlsx-upregulated-Unnamed_2
Genes (1776): A2ML1, AASS, ABAT, ABCA1, ABCA5, ABCA7, ABCC11, ABCC2, ABCC3, ABCC8, ABHD14B, ABLIM2, ABTB1, ACAA2, ACAP1, ACBD4, ACBD7, ACE, ACE2, ACOT12, ACOT6, ACOX2, ACSBG2, ACSM3, ACTN3, ACVR1B, ADAM28, ADAM33, ADAMTS1, ADAMTS13, ADAMTS6, ADAMTS9, ADARB1, ADGRB2, ADGRF3, ADGRL1, ADM2, ADPRS, ADSS1, AFAP1L1, AFP, AGA, AGBL2, AGBL3, AGBL5, AGER, AGPAT1, AGPAT3, AGR2, AGRN, AHCYL2, AHRR, AIF1L, AIRE, AK7, AK8, AKAP6, ALAS1, ALDH1A1, ALDOB, ALKBH6, ALOX12, ALOX5, ALPK1, ALPK3, ALPL, AMDHD2, AMIGO1, AMIGO2, AMN, AMT, ANGEL1, ANKMY1, ANKRD10, ANKRD24, ANKRD6, ANPEP, ANTXR1, ANXA9, AP3B2, AP4M1, APBA1, APC2, APCDD1L, APH1B, APMAP, APOBEC1, APOC1, APP, APPL2, AQP1, AQP2, ARF5, ARHGAP24, ARHGAP33, ARHGEF10L, ARHGEF11, ARHGEF19, ARL16, ARL4C, ARMC12, ARMC2, ARMC3, ARMC9, ARMCX5, ARMH1, ARSL, ASAP3, ASB15, ASB9, ASIC3, ASS1, ATAT1, ATG13, ATG16L2, ATG2A, ATOH8, ATOSA, ATP10B, ATP1A1, ATP1B1, ATP2A1, ATP2C2, ATP4A, ATP6V1B1, AVPR2, AXDND1, AZGP1, AZIN2, B3GALNT1, B3GALT4, B4GALNT2, B4GAT1, B9D1, BAAT, BACE1, BAHCC1, BAIAP2L2, BARX2, BATF2, BAZ2B, BBOF1, BBS1, BBS2, BCAM, BCAS1, BCL6, BCL6B, BCO1, BDH2, BEND6, BGLAP, BLNK, BLOC1S1, BMF, BNIPL, BPHL, BPI, BRD10, BRME1, BSN, BTBD8, BTBD9, C10orf67, C16orf46, C17orf113, C1RL, C1S, C1orf56, C22orf23, C3, C9orf43, C9orf50, CA11, CA13, CA2, CA3, CA4, CA7, CABCOCO1, CACFD1, CACNA2D2, CADM1, CALCOCO1, CAMK1, CAMK1D, CAPN3, CAPS, CARD9, CARF, CARHSP1, CASTOR1, CASZ1, CATIP, CATSPERG, CBX6, CC2D2A, CCDC136, CCDC146, CCDC148, CCDC154, CCDC157, CCDC158, CCDC160, CCDC171, CCDC181, CCDC186, CCDC191, CCDC192, CCDC198, CCDC24, CCDC30, CCDC39, CCDC57, CCDC78, CCDC82, CCER2, CCL2, CCNB1IP1, CCNDBP1, CCPG1, CCS, CD5, CD74, CD82, CD86, CDC14A, CDH13, CDH16, CDIP1, CDK10, CDK3, CDKL4, CDKL5, CDNF, CDON, CELF5, CELSR1, CELSR2, CENATAC, CENPS, CEP104, CEP126, CEP131, CEP250, CERCAM, CERK, CERKL, CES2, CETN2, CFAP100, CFAP119, CFAP161, CFAP20DC, CFAP210, CFAP276, CFAP300, CFAP418, CFAP43, CFAP44, CFAP52, CFAP54, CFAP61, CFAP65, CFAP68, CFAP69, CFAP70, CFAP74, CFAP91, CFAP99, CFB, CFI, CFP, CFTR, CGN, CGNL1, CHD6, CHDH, CHKA, CHKB, CHN1, CHN2, CHRM4, CHRNA10, CHRNB4, CHRNE, CHST1, CHST4, CIDEB, CIMAP2, CIMIP2B, CIRBP, CKM, CLDN10, CLDN15, CLDN16, CLDN19, CLDN2, CLDN8, CLDN9, CLDND2, CLHC1, CLIC4, CLK1, CLK4, CLMN, CLN3, CLRN3, CLXN, CMBL, CNTN6, COL11A2, COL16A1, COL18A1, COL21A1, COLGALT2, COPZ2, COQ8A, CORO6, COX11, COXFA4L2, CPAMD8, CPD, CPE, CPEB3, CPLANE2, CPT1B, CRACDL, CREB3L2, CREBL2, CREBRF, CREG2, CRMP1, CROCC, CRTAC1, CRY2, CRYBA2, CRYBG1, CRYGS, CSPP1, CTDSP1, CTDSP2, CTNNB1, CTNS, CTSF, CTSS, CUL7, CUX1, CYB561D1, CYP27A1, CYP2B6, CYP2J2, CYP2W1, CYP4A11, CYP4B1, CYP4V2, CYP4X1, CYS1, CYYR1, DAAM2, DAB2, DAB2IP, DACH1, DAG1, DAGLA, DAW1, DBNDD1, DBP, DCAF16, DCDC1, DDC, DDIT3, DDO, DDX25, DECR1, DEGS2, DENND1C, DENND2A, DENND6B, DEPTOR, DFFB, DGAT2, DGKQ, DHDH, DHH, DHRS1, DHRS3, DIS3L2, DISP3, DKKL1, DLEC1, DLG2, DMPK, DMTF1, DMTN, DNAAF1, DNAAF19, DNAAF3, DNAH1, DNAH11, DNAH12, DNAH6, DNAH7, DNAI1, DNAI2, DNAI3, DNAI4, DNAI7, DNAJB13, DNAJB5, DNAJC22, DNAJC28, DNAL1, DNAL4, DNALI1, DNASE1L2, DNER, DNM1, DNMT3B, DNMT3L, DOCK11, DOCK8, DOK2, DPCD, DPEP1, DPP7, DPYD, DQX1, DRC10, DRC12, DRC2, DRC3, DSTYK, DTX3, DTX4, DUSP18, DUSP23, DUSP26, DUSP6, DYDC2, DYNC2H1, DYNC2I1, DYNC2LI1, DYNLRB2, DYNLT2B, DYNLT4, DYRK1B, E4F1, EBF3, EBPL, ECE2, ECHDC2, ECHDC3, ECM2, EEF1A2, EFCAB10, EFCAB6, EFCAB7, EFHB, EFHC1, EFHC2, EGF, EGFL8, EGR1, EGR2, EGR3, EHF, ELAPOR1, ELF3, ELFN1, EML6, EMX2, ENKD1, ENKUR, ENO4, ENOSF1, ENOX2, ENTPD8, EPB41L4B, EPB42, EPHA4, EPHX1, EPHX2, EPHX3, EPOR, EPS8L1, EPS8L3, EPX, ERAS, ERBB2, ERBB3, ERBB4, ERFL, ERICH2, ESAM, ETV1, ETV4, EVA1B, EVC, EVC2, EVI5L, EXD1, EXD3, EXT2, EZH1, F7, FAAH, FAAP100, FABP1, FAM107A, FAM117B, FAM131A, FAM13C, FAM161B, FAM168A, FAM171A2, FAM184A, FAM193B, FAM219B, FAM227A, FAM229A, FAM234B, FAM3A, FAM3D, FAM53A, FAM78A, FAM78B, FARP1, FARS2, FAXDC2, FBF1, FBP1, FBP2, FBXL13, FBXL4, FBXO15, FBXO16, FBXO2, FBXO24, FBXO25, FBXO32, FBXO36, FBXO48, FBXO8, FBXW9, FCGRT, FCHSD1, FCMR, FCSK, FGD2, FGF9, FGFR3, FGFR4, FGGY, FHAD1, FHIT, FIBCD1, FLOT1, FLVCR1, FLYWCH1, FLYWCH2, FMO3, FMO5, FNBP1, FNDC3B, FNDC5, FNIP2, FOLR1, FOXF1, FOXH1, FOXJ1, FOXO4, FOXP3, FOXRED2, FRAS1, FRZB, FSCN2, FSD1, FSIP1, FXYD1, FXYD2, FYCO1, FYN, GAA, GAB1, GABARAPL1, GABBR1, GABRA3, GABRP, GADD45G, GAL3ST1, GALC, GALNS, GALNT11, GANC, GAPDHS, GARIN4, GARIN5A, GAS2L2, GAS7, GATM, GCNT2, GCNT3, GDF9, GDPD1, GGA2, GGT1, GGT7, GIGYF1, GJB1, GLB1L, GLCCI1, GLIS2, GLS2, GLUL, GLYCTK, GNA14, GNB5, GNG4, GOLGA7B, GOLM2, GPA33, GPC4, GPD1, GPLD1, GPR108, GPR119, GPR146, GPR15, GPR160, GPR176, GPR18, GPRASP2, GPRC5C, GPSM3, GPT, GPX2, GRAMD1B, GRAMD1C, GRAMD2A, GRB7, GRID2IP, GRIK4, GRIN2D, GRIP2, GRK3, GRK4, GRM2, GSTP1, GVQW3, H2AJ, H6PD, HABP2, HAO2, HAS1, HAS3, HBP1, HCAR1, HCFC1R1, HCN4, HCST, HDAC5, HEXD, HFE, HHATL, HID1, HINT2, HKDC1, HLF, HMGCL, HMGCS2, HNF1A, HNF1B, HNF4A, HNF4G, HOGA1, HOMER3, HOXA13, HOXA2, HOXA3, HOXA5, HOXA6, HOXB13, HOXB2, HOXB3, HOXB4, HOXB8, HOXC4, HOXC5, HOXC6, HOXD3, HOXD4, HPCAL4, HPGD, HPS3, HRC, HRCT1, HSBP1, HSD11B1L, HSD17B14, HSD17B8, HTR3B, HTR7, HTRA3, HUNK, HVCN1, HYDIN, HYKK, IAH1, ID1, ID2, ID3, ID4, IDUA, IFFO1, IFNAR2, IFNLR1, IFT122, IFT140, IFT172, IFT38, IFT52, IFT56, IFT80, IFT81, IFTAP, IGF2, IGFBP4, IGIP, IGSF3, IHH, IKZF4, IL17RB, IL1R1, IL2RA, ILDR1, INCA1, INPP4A, INPP5E, INSYN1, INTS6L, IP6K2, IQCK, IRAG2, IRAK1BP1, IRF2, IRF2BP2, IRGC, IRX3, IRX5, ISM1, ITGA4, ITGA7, ITGB2, ITIH2, ITK, ITPKA, ITPKB, ITPKC, ITPR1, ITPRID2, IZUMO4, JARID2, JCHAIN, JMJD8, JPH3, KALRN, KANK3, KANSL1L, KASH5, KAT2B, KATNAL2, KATNIP, KCNB2, KCNH3, KCNJ11, KCNJ16, KCNK5, KCNQ1, KCTD1, KCTD19, KDM3A, KDM7A, KDR, KHK, KIAA0825, KIAA1614, KIAA1755, KIAA1958, KIAA2012, KIF12, KIF17, KIF26A, KIF27, KIF9, KIFC2, KLC3, KLC4, KLF12, KLF4, KLF9, KLHDC1, KLHL14, KLHL17, KLHL24, KLHL3, KLK10, KLK11, KMT5C, KRABD3, KRT23, L3MBTL1, LAMC3, LARGE1, LBH, LBX2, LCN15, LDHD, LEKR1, LENG8, LGALS4, LHPP, LIMCH1, LIMD2, LKAAEAR1, LMNTD2, LMOD1, LMTK1, LOXL3, LRCH4, LRG1, LRGUK, LRIG1, LRIG3, LRPAP1, LRRC14B, LRRC23, LRRC27, LRRC34, LRRC36, LRRC46, LRRC49, LRRC56, LRRC71, LRRC73, LRRC75B, LRRIQ1, LRRK2, LRTOMT, LSAMP, LTBP2, LTBP3, LTBP4, LY6E, LY6G6F, LY75, LYPD6, LYPD6B, LYRM1, LZTFL1, MAB21L3, MACROD1, MAF1, MAGI2, MAJIN, MAK, MAMLD1, MAN1C1, MAN2A2, MAN2B1, MAN2C1, MAP1A, MAP3K1, MAP3K12, MAP3K15, MAP4K1, MAP4K5, MAP6, MAP9, MAPK15, MAPK8IP1, MAPK8IP2, MAPRE3, MARCHF8, MASP2, MAST3, MATK, MAU2, MAVS, MB21D2, MBD1, MCF2L, MCIDAS, MCMDC2, MCOLN1, MCTP1, MDH1B, MEF2A, MEF2B, MEGF10, MEIG1, MEIS3, MELTF, MEOX1, METTL22, METTL23, METTL24, METTL27, MFAP5, MGMT, MGST1, MGST3, MIA, MIB2, MIER2, MINDY4, MIOX, MISP3, MKS1, MLF1, MLLT3, MLLT6, MLXIP, MLXIPL, MME, MMRN2, MOCS1, MOK, MORN1, MORN3, MORN4, MORN5, MPC1, MPL, MPP2, MSH5, MSI2, MSRB1, MSS51, MST1, MTARC1, MTFR1L, MTSS1, MTURN, MUC1, MUTYH, MXD4, MYH14, MYLIP, MYO1F, MYO5C, MYO7B, MYOM1, MYORG, MYOT, MYRF, N4BP2L1, NAA16, NAALAD2, NAPB, NAPRT, NAT14, NATD1, NCALD, NCKAP5L, NCOA1, NCOA2, NCOA3, NDRG2, NDST2, NEB, NECAB3, NECTIN2, NECTIN4, NEIL1, NEK10, NEK11, NEK7, NEK8, NENF, NEO1, NEU3, NEURL1B, NEURL3, NFATC1, NFE2L1, NFKBIZ, NGEF, NHERF4, NHS, NHSL2, NIPAL3, NISCH, NIT2, NKD2, NKX1-2, NMB, NME5, NME7, NME9, NOD2, NOL4L, NOP53, NOTCH3, NOVA1, NOXO1, NPC2, NPDC1, NPHP1, NPHP3, NPHP4, NPR1, NPR2, NPTX1, NR1H3, NR2F1, NR3C2, NR4A1, NREP, NRIP2, NRP1, NRXN2, NSMF, NSUN7, NT5C2, NT5M, NTN4, NUDT12, NUDT13, NUDT2, NUPR1, OAF, OAZ3, OCIAD2, ODAD1, ODAD3, ODAD4, OGT, OIT3, OLFM4, ONECUT1, OPHN1, OPLAH, OPN3, ORC3, OSBP2, OSCP1, OSR2, OTOF, OTUD1, OTX1, OVGP1, P2RX6, P2RY6, PACRG, PACRGL, PADI2, PAIP2B, PALD1, PALM3, PANX3, PAQR5, PARP8, PATJ, PAX2, PAX8, PBX4, PBXIP1, PCBD1, PCDHB6, PCDHB7, PCGF1, PCGF2, PCMTD2, PCNX2, PCNX4, PCSK4, PCSK5, PCTP, PCYT1B, PDCD4, PDE4C, PDE6C, PDE8A, PDGFC, PDGFD, PDK1, PDK2, PDK4, PDZK1IP1, PEBP4, PECAM1, PEG10, PELI3, PEMT, PEPD, PER2, PEX11G, PEX26, PEX7, PGAP3, PGBD1, PHC1, PHF1, PHF21B, PHKA1, PHKG1, PHYHIPL, PIERCE2, PIGH, PIGL, PIGO, PIGQ, PIGR, PIH1D2, PIK3R1, PIK3R2, PIM2, PIPOX, PITPNM3, PITX2, PKD2, PKDCC, PKHD1, PKLR, PKNOX2, PKP4, PLA1A, PLA2G2C, PLA2G6, PLAG1, PLBD2, PLCXD3, PLD3, PLEKHA1, PLEKHA2, PLEKHA7, PLEKHB1, PLEKHM3, PLEKHS1, PLET1, PLLP, PLPP3, PLPPR2, PLTP, PLXDC1, PLXNA3, PLXNB1, PNISR, PNKP, PNP, PNPLA7, PNPO, PODN, PODNL1, PODXL2, POLM, POU2AF1, POU2AF3, POU4F1, PPARA, PPFIA4, PPIP5K1, PPM1M, PPP1R14A, PPP1R14C, PPP1R14D, PPP1R15A, PPP1R1A, PPP1R1B, PPP1R3C, PPP1R9A, PPP2R5A, PPP6R1, PPT2, PQBP1, PRAM1, PRDM16, PRICKLE4, PRKAG3, PRKCG, PRKCSH, PRKN, PROB1, PROCA1, PROM1, PROSER2, PRR15, PRR15L, PRRT1, PRRT2, PSD, PSMD8, PTCH1, PTGDS, PTH1R, PTOV1, PTP4A3, PTPN13, PTPN22, PTPRJ, PTPRS, PTS, PURG, PXYLP1, RAB11FIP4, RAB17, RAB28, RAB36, RAC3, RADIL, RALGAPA2, RAMP1, RANBP3L, RAP1GAP, RAPGEF3, RAPGEFL1, RARG, RARS2, RASA2, RASA3, RASA4B, RASAL1, RASGEF1A, RASGRP4, RASIP1, RASSF10, RBM4B, RBM5, RBP4, RCN3, RCOR2, RDH10, RECQL5, REEP6, RELL2, REPS2, RETREG3, RFX1, RFX2, RFX3, RGL1, RGL2, RGR, RGS11, RGS14, RGS22, RHBDL1, RHPN1, RIBC1, RIBC2, RIIAD1, RILP, RIMBP2, RIMKLB, RIN2, RINL, RIPPLY1, RLBP1, RNASE4, RND2, RNF123, RNF128, RNF144B, RNF212B, RNF215, RNF216, RNF227, RNF32, RNF38, RNF39, RNF5, RNLS, ROM1, ROPN1L, RORC, RPAIN, RPGR, RPGRIP1L, RPH3AL, RPS6KA5, RPS6KL1, RRAGD, RSAD1, RSPH1, RSPH14, RSPH3, RSPH9, RSRP1, RTN4RL1, RUFY1, RUNDC3B, RUNX1, RWDD3, RXFP1, RXRB, S100A1, S100P, SACK1E, SALL1, SAMTOR, SAP25, SARAF, SAT1, SAXO2, SBSN, SCARF1, SCG3, SCG5, SCIMP, SCML1, SCN1B, SCN8A, SCNN1A, SCNN1B, SCP2, SCTR, SDS, SEL1L3, SELENOP, SEMA3B, SEMA4B, SEMA4D, SEMA4G, SEMA6B, SEMA6C, SEPTIN4, SERHL2, SERINC4, SERPINF1, SERPINF2, SERPING1, SESN2, SESN3, SFI1, SFTPD, SGCE, SGPP2, SGSH, SH2D3A, SHH, SHPK, SIAE, SIDT2, SIRT3, SIRT7, SLC10A2, SLC12A2, SLC13A2, SLC15A2, SLC16A2, SLC16A4, SLC1A7, SLC22A11, SLC22A12, SLC22A2, SLC23A1, SLC25A21, SLC25A23, SLC25A27, SLC25A40, SLC25A42, SLC25A45, SLC26A11, SLC27A1, SLC27A3, SLC29A1, SLC2A11, SLC2A9, SLC35A1, SLC35E2B, SLC35G6, SLC37A4, SLC38A3, SLC39A11, SLC39A12, SLC39A4, SLC3A1, SLC43A2, SLC44A4, SLC48A1, SLC51B, SLC5A1, SLC5A9, SLC67A1, SLC67A2, SLC6A12, SLC6A14, SLC75A1, SLC8B1, SLC9A9, SLIT1, SLIT3, SMARCA2, SMARCD3, SMIM22, SMIM24, SMKR1, SMO, SMTNL2, SNCG, SNED1, SNX32, SORD, SORL1, SOX13, SOX9, SPA17, SPACA4, SPACA6, SPACA9, SPAG1, SPAG16, SPAG4, SPAG6, SPATA17, SPATA24, SPATA4, SPATA46, SPATA6, SPATA6L, SPHK1, SPINK2, SPINT3, SPIRE2, SPP1, SPPL3, SPRY1, SPRY2, SPRY4, SPTB, SPTBN4, SRCIN1, SRRM2, SRRM5, SSBP2, SSBP4, SSC5D, ST3GAL6, ST6GALNAC2, ST7L, STAP2, STARD10, STARD3, STEAP1, STK11IP, STK32C, STK36, STOM, STOX1, STPG1, STRIP2, STX19, STX1A, STXBP4, SUGCT, SUGP2, SULT1A1, SULT4A1, SUOX, SUSD6, SVOP, SYNE2, SYNGAP1, SYNPO2L, SYPL2, SYT11, SYT12, SYT13, SYT3, SYT5, SYT7, SYTL2, SZT2, TAMALIN, TARS2, TAS1R1, TAS2R40, TBC1D4, TBKBP1, TBX10, TBXAS1, TCAP, TCEA3, TCN2, TCP11L2, TCTN1, TEF, TEKT1, TENM2, TEP1, TEX26, TEX264, TEX52, TEX9, TFEB, TGFBR3, THBS3, THTPA, TIAM2, TIGD4, TIMP1, TINAG, TKFC, TLCD4, TLCD5, TLE2, TLE3, TLL2, TLR4, TLR5, TM4SF19, TM4SF5, TMBIM6, TMC4, TMED6, TMEFF2, TMEM106A, TMEM116, TMEM132A, TMEM140, TMEM144, TMEM145, TMEM150A, TMEM150B, TMEM151B, TMEM163, TMEM164, TMEM17, TMEM171, TMEM175, TMEM176B, TMEM196, TMEM200C, TMEM222, TMEM229B, TMEM231, TMEM232, TMEM234, TMEM237, TMEM25, TMEM250, TMEM254, TMEM38A, TMEM42, TMEM52B, TMEM53, TMEM54, TMEM59, TMEM64, TMEM67, TMEM8B, TMEM94, TMOD4, TMPRSS12, TMPRSS13, TMPRSS2, TMPRSS6, TMTC4, TMUB2, TNFRSF11A, TNFSF13, TNIP3, TNK2, TNNI2, TNS3, TOB2, TOMT, TP53BP1, TP53I11, TP53INP1, TPCN2, TPPP3, TPRG1, TPRG1L, TRIL, TRIM41, TRIM52, TRIM66, TRIM71, TRIM9, TRPM6, TRPM8, TSC2, TSC22D3, TSC22D4, TSGA10, TSHZ1, TSHZ2, TSKS, TSNAXIP1, TSPAN1, TSPAN14, TSPAN5, TSPOAP1, TSSK3, TST, TSTD1, TTC12, TTC16, TTC21A, TTC22, TTC23L, TTC28, TTC38, TTC8, TTLL6, TULP1, TULP2, TVP23A, TXNDC16, TXNIP, TXNRD2, UBAP1L, UBXN10, UFSP2, ULK4, UNC119, UNC13B, UNC5CL, UNC93B1, UPK3BL2, UQCC2, USE1, USH1C, USP49, USP54, UVRAG, VAMP2, VANGL2, VAT1, VAX2, VCAN, VIL1, VILL, VLDLR, VNN1, VPS13B, VPS37D, VPS9D1, VRK3, VSIG10L, VSIR, VTN, VWA2, VWA3A, VWA3B, VWCE, VXN, WDPCP, WDR19, WDR31, WDR90, WDR93, WDR97, WFDC2, WFDC3, WHRN, WNK4, WNT2, WNT4, WSB1, XPA, XPR1, XRCC3, XRRA1, YBX2, YJU2B, YPEL1, YPEL2, YPEL3, YPEL4, ZBBX, ZBED11, ZBTB14, ZBTB22, ZBTB25, ZBTB7C, ZC2HC1C, ZC3H6, ZCCHC14, ZCCHC24, ZCWPW2, ZDHHC1, ZDHHC15, ZDHHC24, ZER1, ZFP14, ZFP30, ZFP36L1, ZFP41, ZFR2, ZFTA, ZFYVE1, ZFYVE28, ZHX1, ZHX2, ZHX3, ZKSCAN1, ZKSCAN5, ZKSCAN8, ZMYM3, ZMYND10, ZNF12, ZNF132, ZNF180, ZNF189, ZNF2, ZNF214, ZNF229, ZNF234, ZNF263, ZNF268, ZNF283, ZNF287, ZNF304, ZNF324, ZNF329, ZNF331, ZNF333, ZNF345, ZNF35, ZNF354A, ZNF354B, ZNF383, ZNF395, ZNF396, ZNF397, ZNF414, ZNF432, ZNF461, ZNF467, ZNF470, ZNF512B, ZNF513, ZNF514, ZNF526, ZNF527, ZNF554, ZNF555, ZNF565, ZNF568, ZNF572, ZNF575, ZNF584, ZNF606, ZNF619, ZNF624, ZNF629, ZNF667, ZNF687, ZNF699, ZNF704, ZNF772, ZNF774, ZNF782, ZNF783, ZNF784, ZNF785, ZNF790, ZNF791, ZNF81, ZNF821, ZNF84, ZNF853, ZNRF3, ZRANB3, ZSCAN1, ZSCAN2, ZSCAN23, ZSCAN26, ZSCAN30, ZSCAN31, ZSWIM4, ZSWIM5, ZYG11A

Column: 12863_2024_1284_MOESM8_ESM.xlsx-downregulated-Table_ST3_Shared_DEGs_of_subset_A_and_B_downregulated
Genes (228): A3GALT2, AANAT, ABHD17C, ACSL1, ACSL5, ADAM21, ANKRD22, AOC3, APOL5, APOLD1, ARL14, ASAP1, ATAD1, ATG10, B2M, BASP1, BLVRA, BMX, BRF2, C6orf15, CACYBP, CALHM1, CARMIL2, CASP12, CAVIN1, CCT3, CCT7, CD274, CD40, CD70, CD8A, CDC20B, CDC23, CERS3, CGREF1, CHCHD4, CHGB, CNGA1, COTL1, CRADD, CTSE, CTXND2, CWC27, DDX49, DHX58, DISP2, DNAJC11, DRC11L, DSCAML1, DSEL, EAF2, EFTUD2, EIF4E3, EIF5, ETV7, EXOSC9, FABP4, FASTKD4, FHIP1A, FKBP4, FLNC, FNDC7, FOXS1, FYB1, GATA6, GBP1, GCAT, GCLM, GCN1, GDPD2, GEMIN5, GFM1, GLIS1, GNG3, GPCPD1, GPR52, GPRC5B, GRHL3, GRIN3B, GRPEL1, GSC2, GSDMD, GSTCD, GTPBP4, HARS1, HECW1, HENMT1, HERC6, HLX, HRAS, HSPA4, HSPA9, IDO1, IFIH1, IFIT1, IL12RB2, IL16, IL6R, IMPDH1, INO80E, IPO5, IRF8, ITGA3, KIF18A, KL, KLHL38, LCK, LDLRAD1, LDLRAD2, LINGO1, LMO7, LONRF3, MAGOH, MBNL3, MCRIP2, MT1E, MT2A, MTMR2, MX1, MYO3A, NBR1, NIP7, NLRC5, NOB1, NOP16, NQO1, NR1I3, NRARP, NUP210L, NUP58, NWD1, OAS3, OASL, OGDH, OLFM3, P2RX1, P2RX7, PARP14, PDCD2L, PERM1, PIK3CD, PINLYP, PIP5KL1, PIWIL4, PLA2R1, PLAAT4, PLEK2, PLXNC1, PMP22, PNLDC1, POLR3A, POU2F2, PSMB10, PSMD7, PSTPIP1, PTAFR, PUS1, RAPGEF5, RBM27, RDX, RFLNB, RHBDL2, RNF213, RNF225, RUNDC3A, RUVBL2, S100A4, SAMD9L, SATB1, SCEL, SELENOM, SELPLG, SENP3, SEPTIN9, SERP2, SEZ6, SHFL, SIX1, SLC11A1, SLC25A11, SLC2A6, SLC39A14, SLC4A9, SLC5A5, SPATA20, SPP2, SPRYD3, SRFBP1, SSBP1, STAMBPL1, STIP1, SULF1, SUPV3L1, SUSD2, SYTL1, TASOR2, TBC1D31, TCF15, TENM1, TFDP1, TFF1, TGM2, THUMPD1, TIMCC, TIMM17A, TIMM8A, TLCD1, TMC8, TMEM61, TMEM92, TMOD1, TMPRSS11F, TRABD2B, TSPAN2, TTF2, TTYH2, TXK, UBE2QL1, UGT1A6, URB1, WDR74, YARS2, YWHAH, ZDHHC7, ZEB1, ZMYND19, ZNF423, ZPR1

Column: 12863_2024_1284_MOESM8_ESM.xlsx-downregulated-Unnamed_1
Genes (476): AASDH, AATF, ABCC4, ACAT2, ACHE, ACTR2, ADAMTS7, ADAMTSL3, ADAMTSL4, ADCY3, ADGRE5, ADGRG3, AFAP1L2, AFF3, AGO2, AIDA, AKAP12, AKIP1, AKNAD1, AKT3, AMDHD1, ANAPC10, ANKRD13B, ANKRD28, ANKRD9, ANKS6, AP3S1, APOB, ARHGAP31, ARHGEF39, ARID3A, ARNT2, ARPC5L, ATG9B, ATP2B4, ATP6V0C, AUNIP, BARHL2, BBC3, BICDL1, BLOC1S2, BMP1, BMP7, BRCA1, BTBD10, BTG3, BZW2, C11orf16, C2CD2, CACNA1I, CACNA2D3, CAGE1, CAMTA1, CASP3, CAST, CBR1, CCDC150, CCDC88A, CCNE2, CCNG1, CD101, CDC25C, CDC27, CDC42EP1, CDC7, CDCA4, CDH17, CDK4, CDK5R1, CDKN3, CDR2L, CEACAM19, CENPM, CEP170B, CEP83, CHCT1, CHD7, CHEK2, CHRNA3, CHRNA9, CHST11, CHST3, CHST7, CHTF18, CIT, CKS1B, CMTM8, COG5, COL3A1, COL5A1, COL8A1, COMMD8, COX5A, COX7A2L, CPLX1, CSRNP1, CTRL, CTSK, CUEDC1, CXADR, CYB5R4, CYP21A2, CYP27C1, DAPK1, DARS1, DBN1, DBR1, DDIT4, DDN, DDX46, DENND3, DGKD, DGKI, DHCR24, DHCR7, DHX37, DNAAF4, DNAH10, DNM1L, E2F1, EEF1E1, EFHD1, EFR3B, EHD3, EIF1AX, EIF3A, ELOC, ENC1, EREG, ERH, ERO1A, EXOC5, EXOC6B, EZH2, FA2H, FABP5, FAM114A2, FANCC, FASN, FDFT1, FGD6, FLNB, FN1, FOXM1, FRMD4A, FSTL4, FUS, GADD45B, GALNT10, GALNT12, GALNT6, GCNT1, GFOD1, GGCT, GIP, GJC1, GK, GLI1, GNG5, GNPNAT1, GPC1, GPR153, GPR157, GPR161, GPR19, GPRIN1, GPSM2, GPX3, GRHL1, GRIK5, GSKIP, GSPT1, GTPBP8, H1-4, H2AC6, H4C4, HAUS8, HEATR3, HMCN1, HMGB1, HMGCR, HMGCS1, HNRNPM, HORMAD2, HOXB9, HSP90B1, HSPB6, IDH1, IL18RAP, IL1B, IL37, ILF2, INHBB, INSIG1, INTS13, IRS1, ITGA5, JADE3, JAG1, JPH1, JUNB, JUND, KATNA1, KCNJ15, KCTD5, KIF20B, KIF3C, KLHL26, KLHL6, KSR2, LDLR, LIF, LIMK1, LIMS1, LIPG, LMCD1, LMO1, LRAT, LRP8, LRRC8B, LSG1, LSS, MAFF, MALT1, MAP4, MAP4K4, MAPK13, MATN4, MCC, MCM7, MDFIC, MED12L, MEMO1, MFGE8, MICAL2, MID1, MIS18BP1, MKLN1, MMP19, MMP9, MPP7, MPV17, MRC2, MRPL41, MRPS22, MRPS34, MSMO1, MSN, MTFR1, MVB12B, MYCL, MYH9, MYO19, MYO1G, MYO7A, NCK2, NDUFA5, NDUFAF2, NDUFB4, NDUFC2, NEDD9, NEMP1, NETO2, NFATC2, NHSL1, NID2, NIPAL2, NMT2, NODAL, NOP14, NPR3, NR2C2AP, NSA2, NSD2, NSMCE2, NUAK2, NXPE3, NXPH3, OLFML3, ORC4, OSBPL3, OSMR, OTUD6B, P2RY2, P3H4, PACSIN1, PAK1IP1, PAWR, PAX6, PDCD10, PDCL3, PDGFRA, PDP2, PGBDF, PHETA2, PID1, PKMYT1, PLAGL1, PLG, PLOD2, PON2, PPIA, PPIL3, PPP1R18, PRADC1, PRELID1, PRKCH, PRMT3, PRNP, PRPF40A, PRRG4, PRRX2, PSAT1, PSMC3IP, PSMD14, PTBP3, PTGER4, PTPRN, PTPRU, PTRH1, PYGO1, QPCT, RAB27A, RAI14, RAP1B, RASGRF2, RASSF2, RBBP8, RCC2, RCN1, RECQL, REP15, REX1BD, REXO2, RFC2, RFC4, RGS2, RGS20, RHBDL3, RHOB, RHOD, RHOJ, RIPOR2, RMI2, RNASEH2C, RNF17, ROBO3, RRAS2, RRM1, RTN2, RUSC2, RYR3, S100A5, SAMD14, SAPCD2, SASH1, SBK1, SCOC, SDF2L1, SEC23A, SEC24D, SEC61B, SEC61G, SEM1, SEPTIN7, SEPTIN8, SERTAD4, SFXN1, SH3KBP1, SHE, SHOX2, SHTN1, SIK1, SLC22A3, SLC23A2, SLC24A2, SLC26A2, SLC30A4, SLC36A4, SLC38A2, SLC38A5, SLC39A10, SLC40A1, SLC4A7, SLC5A3, SLC9A7, SLCO3A1, SMARCE1, SMC1A, SNAPC2, SNRPE, SNRPG, SNRPN, SOAT1, SOX12, SPHK2, SPINK5, SPMIP1, SRSF2, SRSF7, SSPN, SSX2IP, ST3GAL1, ST6GALNAC4, STARD4, STIL, STK10, STK39, STMN1, SURF6, SYN2, SYNGR1, SYNGR4, SYNPO, SYTL5, TACC2, TAF4B, TAGAP, TBC1D9, TCERG1, TCF7L1, TDG, TENM4, TFAP2A, TFAP2C, TFB1M, TFRC, TGFBI, TGIF2, THBS1, THEM4, THEM6, THYN1, TIAM1, TIMELESS, TMED2, TMEM132B, TMEM150C, TMEM255A, TMEM86A, TMPRSS9, TNFRSF12A, TP53INP2, TPM1, TRIM25, TRNT1, TRPA1, TSEN2, TSKU, TSPO, TSSK1B, TSSK2, TTC13, TUFM, TWF1, TXNRD1, UBA2, UBASH3B, UCHL5, UCMA, URB2, VARS1, VASP, VAV3, VEPH1, WDHD1, WDR1, WDR76, WIPF1, WNT5A, YJEFN3, ZBED2, ZDHHC23, ZEB2, ZNRF2, ZYX

Column: 12863_2024_1284_MOESM8_ESM.xlsx-downregulated-Unnamed_2
Genes (1144): AADAT, ABCA8, ABCB4, ABCE1, ABCF2, ABRACL, ACLY, ACOT7, ACOT9, ACTA2, ACTB, ACTG1, ACTN1, ADAMDEC1, ADAMTS2, ADAMTS3, ADD2, ADGRF4, ADGRG6, ADH4, ADISSP, ADM5, ADRA1B, ADRB2, ADSL, AEN, AK1, AK4, AK6, AKR1B1, ALDH18A1, ALDH1L2, ALPK2, ALYREF, AMD1, AMOTL2, ANAPC7, ANGPTL4, ANKRD1, ANKRD50, ANKRD55, ANKRD66, ANLN, ANO4, ANXA1, ANXA10, ANXA2, ANXA6, AP1S2, APBB2, APEX1, APOE, ARHGAP26, ARHGAP29, ARHGAP9, ARHGDIB, ARHGDIG, ARHGEF26, ARHGEF37, ARL6IP5, ARMC6, ASPM, ATAD2, ATAD3A, ATAD5, ATCAY, ATF3, ATG3, ATIC, ATP10A, ATP8B4, AURKA, B3GALT5, BAG1, BAG3, BAIAP2L1, BAK1, BAMBI, BATF3, BCAR3, BCAT1, BDKRB2, BGN, BHLHE41, BIN2, BIRC3, BIRC5, BLM, BMP2, BMP4, BNC1, BORA, BPIFB3, BPIFB6, BRIP1, BRIX1, BST1, BTK, BUB1, BUB1B, BYSL, C16orf54, C1QL1, C5orf58, CA12, CABYR, CACNG1, CACNG4, CAD, CALU, CAND1, CAP2, CAPG, CAPN14, CASP8, CAVIN3, CBR3, CCDC80, CCL17, CCM2, CCN1, CCNA2, CCNB2, CCNB3, CCND1, CCND2, CCNE1, CCNF, CCSAP, CCT2, CCT4, CCT5, CCT6A, CCT8, CD109, CD38, CDC16, CDC20, CDC25A, CDC25B, CDC42EP3, CDC42EP5, CDC45, CDC6, CDCA2, CDCA3, CDCA7L, CDCA8, CDH2, CDH3, CDK1, CDK2AP1, CDK6, CDKN2B, CDT1, CDV3, CELA1, CEMIP, CENPA, CENPE, CENPF, CENPH, CENPI, CENPK, CENPL, CENPN, CENPO, CENPP, CENPQ, CENPT, CENPU, CENPW, CEP128, CEP152, CEP55, CEP72, CEP89, CFL2, CFLAR, CHAF1A, CHAF1B, CHEK1, CHORDC1, CHRNA5, CHSY1, CIDEC, CIMIP2A, CINP, CIP2A, CKAP2L, CKAP4, CKS2, CLDN6, CLEC2L, CLIC1, CLIC3, CLSPN, CMPK2, CNN2, CNRIP1, COL12A1, COL15A1, COL17A1, COL24A1, COL5A2, COL5A3, COL9A2, COQ10B, CORO1C, CPNE8, CRELD2, CRLF1, CRLF3, CRYBG2, CS, CSE1L, CSF2, CSKMT, CST7, CTPS1, CTSC, CUX2, CWF19L1, CXCR4, CYBRD1, CYCS, CYFIP1, CYP26B1, CYP51A1, CYRIB, CYSRT1, DAPK3, DAZAP1, DBF4, DCAF13, DCK, DCLRE1B, DCTPP1, DCUN1D2, DCUN1D5, DDAH1, DDIAS, DDX18, DDX27, DDX47, DDX54, DENND2C, DEPDC1, DEPDC1B, DEPDC7, DGKH, DHRS2, DHX15, DHX33, DISC1, DKC1, DLAT, DLGAP5, DMRTA1, DNA2, DNAJC9, DNASE1, DNM3, DNPH1, DOCK4, DOCK7, DOHH, DPH3, DPP9, DPYSL3, DRG2, DSCC1, DSE, DSG3, DSN1, DSP, DTL, DTX3L, DUSP10, DUSP2, DYDC1, E2F4, E2F7, E2F8, ECE1, ECT2, EDARADD, EDDM3B, EDIL3, EDN1, EDN2, EGFLAM, EGLN3, EHD2, EHD4, EIF2AK2, EIF2B1, EIF2S1, EIF2S2, EIF3B, EIF3J, EIF4A1, EIF4EBP1, EIF4G1, EIF4G2, EIF5A, EIF5A2, EIF5B, ELAVL1, ELK3, ELL2, ELMO1, ELOVL4, EMC1, EMC8, EME1, EMG1, ENHO, ENOPH1, ENTPD3, ENTREP3, ENY2, EPAS1, EPB41L2, EPHB2, EPOP, EPRS1, ERCC6L, ERI1, ESCO2, ESM1, ESPL1, ETF1, ETS1, EVA1C, EVI2B, EXO1, EXOC3L1, EXOSC4, EXOSC8, F3, FABP3, FADS2, FADS3, FAM177A1, FAM241A, FAM89A, FANCB, FANCD2, FANCI, FANCM, FAR2, FARSA, FBL, FBLN1, FBXO10, FBXO27, FBXO5, FDPS, FEN1, FERMT1, FGF21, FGFBP1, FGFR1, FHDC1, FHL1, FILIP1L, FJX1, FKBP11, FKBP1A, FLNA, FLT1, FOSB, FOSL1, FOXI3, FOXO6, FRK, FRMD3, FRMD6, FRMPD1, FSCN1, FST, FSTL1, FSTL3, FUT4, FZD2, G3BP1, GADD45GIP1, GALE, GARS1, GART, GAS2L3, GAS6, GBX2, GCH1, GDPD4, GEM, GEN1, GET1, GGTA1, GINS1, GINS2, GINS4, GLDC, GLRB, GLRX, GM2A, GMNN, GNG2, GNGT1, GNL2, GNL3, GOLT1B, GPD1L, GPD2, GPN3, GPR17, GPR4, GPR68, GPR83, GPR87, GPRC5A, GPX8, GRAP2, GREM2, GRIN2C, GRWD1, GTF2F2, GTSE1, GUCA1B, H1-2, H1-5, H2AX, H2AZ1, H2BC12, HASPIN, HAUS1, HAUS5, HAUS6, HAVCR1, HELLS, HES4, HHIPL1, HIGD1A, HIVEP3, HK2, HMGA1, HMGA2, HMMR, HNRNPAB, HOXA11, HPDL, HRH1, HS6ST2, HSF4, HSP90AB1, HSPA14, HSPA8, HSPD1, HSPE1, HTD2, HTR1B, HTR1D, HYCC1, HYOU1, ICAM1, IDH3A, IDI1, IER3, IFFO2, IFIT3, IFNK, IFRD1, IGDCC4, IGF2BP1, IGSF23, IL10RB, IL11RA, IL13RA2, IL17RD, IL1A, IL1RAP, IL1RN, IL33R, IL7R, INCENP, INHBA, INSYN2A, IPO11, IQGAP3, ISG15, ISG20, ISG20L2, ITGB1BP1, ITGB3, JADE1, JMJD6, JPT1, KCNAB2, KCNG1, KCNJ14, KCNK12, KCNK6, KCNQ4, KCTD9, KDSR, KIF11, KIF14, KIF15, KIF18B, KIF20A, KIF21A, KIF22, KIF23, KIF26B, KIF2C, KIF4A, KIF5B, KIF5C, KIFC1, KLF6, KLF7, KLHL40, KNL1, KNTC1, KPNA1, KPNA2, KPNA3, KPNA4, KPNB1, KRT25, KRT27, KRT80, KRT83, KTN1, LACTB, LAGE3, LAMA3, LAMC2, LARP4, LARP6, LCTL, LETM1, LGALS1, LGR6, LHFPL5, LHFPL6, LHX1, LIFR, LIMS2, LLPH, LMNA, LMNB1, LNPEP, LONRF1, LONRF2, LOX, LOXL1, LOXL2, LPAR5, LRFN4, LRPPRC, LRR1, LRRC4, LRRC43, LRRC59, LRRC8C, LRRFIP2, LRRIQ4, LSM2, LSM4, LSM5, LSM7, LSMEM2, LTBP1, LYAR, MAD2L1, MAF, MAFG, MAGOHB, MAK16, MANF, MAP2, MAP2K3, MAP3K20, MAPK6, MARCKSL1, MARS1, MARVELD1, MCM2, MCM3, MCM4, MCM5, MCM6, MCUB, MDFI, MDGA1, MDH2, ME3, MED28, MEGF6, MELK, MEST, METTL13, METTL16, MEX3D, MFSD2A, MGARP, MGAT4C, MGAT5B, MIS18A, MIX23, MMP13, MMS22L, MOCOS, MRM1, MRPL12, MRPL3, MRPL32, MRPL35, MRPL46, MRPL51, MRPL55, MRPS12, MRPS17, MRPS28, MRTO4, MSANTD3-TMEFF1, MSC, MSH2, MTBP, MTCL1, MTFR2, MTHFD1L, MTHFD2, MTPN, MTX1, MYADM, MYBBP1A, MYBL1, MYBL2, MYC, MYH16, MYL4, MYL9, MYLK, MYO1C, MYO5A, MZT1, NAA15, NAA25, NAP1L4, NARS1, NAV2, NAV3, NCAPD3, NCAPG, NCAPG2, NCAPH, NDC80, NDE1, NDNF, NDUFAB1, NDUFAF4, NDUFAF7, NEBL, NEDD4, NEK2, NEU4, NEUROG2, NEXN, NGF, NIFK, NIPA1, NIPA2, NKAIN1, NKRF, NKX3-1, NME1, NOC3L, NOC4L, NOG, NOL10, NOL6, NOLC1, NOP2, NOP56, NOP58, NOTUM, NOX4, NPC1, NPM1, NPNT, NPTX2, NPTXR, NRG1, NSUN2, NUCLEOLIN, NUDCD1, NUDT16, NUDT19, NUF2, NUFIP1, NUP107, NUP155, NUP160, NUP188, NUP205, NUP35, NUP43, NUP85, NUP93, NUTF2, OAS1, OAS2, ODAPH, OGN, OIP5, OLFML2A, ORC1, ORC2, ORC6, OVOL2, P2RY11, P4HA2, P4HA3, PA2G4, PABIR2, PABPC4, PAK1, PALB2, PALLD, PALS2, PAMR1, PANX1, PANX2, PARL, PARP15, PARP9, PARPBP, PARVB, PAX9, PBK, PC, PCLAF, PCNA, PCSK1, PCSK6, PDAP1, PDCD1, PDE12, PDE6B, PDE6G, PDE7B, PDGFB, PDLIM3, PDLIM5, PDSS1, PEAR1, PFDN2, PFKFB3, PFKP, PGLYRP1, PGP, PHLDA2, PHLDA3, PINX1, PITRM1, PLA2G3, PLA2G4A, PLA2G7, PLCB3, PLEC, PLEK, PLEKHO1, PLK1, PLK2, PLK4, PLPP1, PMAIP1, PMCH, PMEPA1, PMPCA, PNO1, POLA1, POLA2, POLE, POLE2, POLQ, POLR1A, POLR1B, POLR1F, POLR1G, POLR3D, POLR3F, POLR3G, POLR3K, POP1, PPARGC1B, PPAT, PPDPFL, PPID, PPIF, PPIH, PPM1G, PPM1J, PPP1R14B, PPRC1, PRC1, PRDM1, PRDX6, PRELID3A, PRELID3B, PREP, PRIM2, PRMT1, PROCR, PRPF4, PRR11, PRRT4, PRSS23, PRSS35, PRTFDC1, PRTG, PSMA1, PSMA2, PSMB6, PSMD1, PSMD12, PSMD2, PSMD5, PTGES, PTGS2, PTHLH, PTPRB, PTPRE, PTPRZ1, PTRH2, PTTG1, PUM3, PUS7, PVR, PWP2, PYCR1, RAB31, RAB37, RAB3IL1, RAB5IF, RAB8A, RACGAP1, RAD1, RAD18, RAD51, RAD51AP1, RAD54B, RAD54L, RALA, RALGPS2, RAN, RANBP1, RANGAP1, RAP2B, RARS1, RASGRP1, RASSF1, RASSF3, RASSF4, RASSF7, RBM28, RBM38, RBM44, RCC1, RDH13, RDH16, RECQL4, RESF1, RET, REXO4, REXO5, RFC3, RFC5, RFFL, RGMA, RGS17, RHBDF2, RHCE, RHOBTB3, RIOK1, RIOX2, RITA1, RMP64, RNASEH2B, RND1, RND3, RP9, RPA2, RPF2, RPL22L1, RPP25, RPP30, RPUSD3, RRP1B, RRP8, RRS1, RSAD2, RSKR, RSL1D1, RTKN2, RTP4, RTTN, RUMY1, RUNX2, S100A14, S100A2, SACK1D, SACS, SAE1, SAMD4A, SAMHD1, SARNP, SASS6, SCLT1, SCN2B, SCUBE2, SDC1, SDR9C7, SEC31B, SEMA4A, SEMA7A, SEPTIN11, SEPTIN6, SERPINB1, SERPINB10, SERPINB5, SERPINB8, SERPINE1, SET, SFTA2, SFXN4, SGMS2, SGO1, SGO2, SH3PXD2B, SHCBP1, SHMT2, SHQ1, SIVA1, SKA3, SKIDA1, SKIL, SLAMF9, SLC10A3, SLC10A6, SLC16A1, SLC16A14, SLC16A6, SLC20A1, SLC25A19, SLC25A32, SLC25A38, SLC2A1, SLC30A9, SLC37A2, SLC38A1, SLC43A3, SLC45A4, SLC4A5, SLC52A3, SLC5A6, SLC6A17, SLC7A1, SLC7A5, SLC7A6, SLCO2B1, SLFN14, SMC2, SMC4, SMCO4, SNAI1, SNAI2, SNAP91, SNRPA, SNRPB2, SNRPD1, SNU13, SNX10, SNX25, SOX21, SPARC, SPC24, SPC25, SPCS3, SPDL1, SPECC1, SPINK6, SPSB4, SRGAP1, SRM, SRP9, SRPK1, SRPX2, SRSF3, SSB, STAT4, STC1, STC2, STK17A, STK4, STRAP, STX11, SUV39H1, SV2A, SWAP70, SYN3, SYNCRIP, TACC3, TACSTD2, TAF9, TAGLN2, TBCB, TBX2, TCF19, TCOF1, TCP1, TENT5A, TEX30, TFEC, TFPI2, TGFB2, TGFB3, THBD, THPO, TIGAR, TIMM10, TIMM50, TIMM8B, TIMP3, TIMP4, TINAGL1, TIPIN, TK1, TLE1, TLNRD1, TM4SF1, TMA16, TMEM278, TMEM40, TMEM41A, TMEM70, TMEM74, TMTC1, TMTC2, TNFAIP3, TNFSF10, TOMM40, TONSL, TOP2A, TOPBP1, TP53, TPM3, TPX2, TRA2B, TRABD2A, TRADD, TRAIP, TRANK1, TRIB3, TRIM29, TRIM35, TRIM72, TRIP13, TRMT6, TRPM1, TRPT1, TSC22D2, TSLIG3A, TSPAN12, TSPAN13, TTK, TTL, TTLL12, TUBA1B, TUBA4A, TUBB, TUBB2B, TUBB4B, TUBB6, TXNL4A, TYMS, UACA, UBA3, UBA6, UBE2C, UBE2M, UBE2S, UHRF1, UMPS, UNC45B, UNG, UPK1B, USB1, USP14, USP18, USP39, UTP15, UTP20, UTP4, UTRN, UXS1, VAMP5, VASH2, VDAC1, VDAC2, VDR, VEGFC, VGF, VGLL3, VIM, VRK1, WDR12, WDR3, WDR36, WDR4, WDR43, WDR46, WDR62, WDR75, WNT5B, WNT7A, WNT7B, XIRP1, YWHAG, YWHAQ, ZC2HC1B, ZDHHC13, ZDHHC14, ZFPM2, ZGRF1, ZNF365, ZNF367, ZNF469, ZP2, ZW10, ZWILCH
